Paper: PMC10690085 (part 1 of 2)
Gene lists read by software from the paper's tables and supplementary files (Rummagene). Names were converted to human gene symbols, whatever the organism studied; row order is not kept.

Column: ccr-23-1248_supplementary_table_s7_suppts7.xlsx-Cluster_3_up-gene
Caption: Comparison of upregulated and downregulated genes in resistant cell subpopulations compared to cluster 2  Click here for additional data file
Genes (597): ABHD17C ABHD2 ABL2 ABRACL ACTB ACTG1 ACTN1 ACTN4 ADAM9 ADIRF AFMID AHNAK2 AHR AKR1C1 ALDH1A3 ALG3 ALYREF AMFR ANAPC11 ANPEP ANXA11 ANXA2 ANXA3 AP1G1 AP2S1 APRT ARF6 ARHGDIB ARNT ARPC1A ARPC1B ARPC2 ARPC3 ARPC5 ATOX1 ATP1B1 ATP2B4 ATP5F1A ATP5F1C ATP5F1D ATP5F1E ATP5MC1 ATP5MC3 ATP5MF ATP5MG ATP5MJ ATP5MK ATP5PD ATP5PF ATP5PO ATP6V0E1 AURKAIP1 B2M B4GALT5 BASP1 BATF BCAM BCAP31 BCL3 BCL9 BEST1 BEX3 BLOC1S1 BMPR1B BPIFB1 BRI3 BRK1 BTG3 BZW1 C12orf75 C19orf33 C19orf53 C1QBP C1orf56 CACNG4 CACYBP CALM1 CALML5 CALY CAP1 CAPZB CARD19 CARHSP1 CBR1 CBX1 CCDC117 CCL2 CCN1 CCND1 CCT2 CCT3 CCT6A CD24 CD47 CD59 CD63 CD74 CD81 CD9 CDC25B CDC42 CDC42SE1 CDCP1 CDH1 CDKN2A CEACAM5 CEACAM6 CEMIP CEMIP2 CENPX CFL1 CFL2 CHCHD1 CHD7 CIB1 CISD1 CISD3 CISH CKLF CLDN3 CLDN4 CLDN7 CLTB CLU CMIP COA3 COA4 CORO1C COX16 COX4I1 COX5A COX5B COX6A1 COX6B1 COX6C COX7A1 COX7A2 COX7B COXFA4 COXFA4L3 CPB1 CPE CPT1A CREB3L1 CRIM1 CRIP1 CRIP2 CST5 CSTB CTBP1 CTDSP2 CTNNB1 CTSB CTSL CTSS CXADR CXCL14 CYB5A CYBA CYP1B1 DBI DBNDD1 DEGS2 DHX9 DIAPH1 DLL3 DNAJA1 DRAP1 DSG2 DTNA DYNLL1 DYNLT1 DYNLT2B EFNA5 EGLN3 EGR1 EIF4A1 EIF4E2 EIF4EBP2 EIF5A ELK3 ELOB EMB EMC6 ENO1 EPPK1 EPS8 EZR FABP5 FADS1 FADS2 FGD6 FKBP3 FKBP4 FLNA FLOT2 FNIP2 FUBP1 FXYD3 FXYD5 GALNT3 GALNT6 GAPDH GASK1B GATA3 GBP2 GGCX GLRX GLUL GNAQ GNG5 GOLM1 GPI GPRC5A GSN GSTO1 GSTP1 GTF2A2 GTF2H5 GUK1 H2AC19 H3-3A HDAC1 HDAC2 HEBP2 HIF1A HIGD1A HK1 HMGB1 HMGB3 HNRNPA2B1 HNRNPD HNRNPM HSBP1 HSBP1L1 HSP90AA1 HSPA4 HSPA8 HSPB1 HSPB8 HSPE1 ID1 IDH2 IFI27L2 IFI6 IFITM1 IFITM2 IFITM3 IGFBP4 IL20 IL24 INHBB INSR IRF2BPL IRS1 ITGA2 ITGA3 ITGB1BP1 ITGB6 JPT1 KHDRBS1 KRT15 KRT18 KRT19 KRT23 KRT7 KRT8 KRT81 KTN1 LAD1 LAMA5 LAMTOR5 LDHA LDHB LEPROTL1 LETM1 LGALS3 LGALS3BP LGALS9 LMCD1 LMTK3 LRP10 LRRC75A LSM2 LSM3 LSM5 LY6E LYSMD2 MACC1 MACROH2A1 MAN1A1 MAP1B MAP3K12 MAP4K4 MAP9 MAPRE2 MARCKS MARCKSL1 MAT2A MBP MDK ME1 MESP1 MGAT4A MGST2 MGST3 MICOS10 MIF MLF2 MOCS2 MRNIP MRPL12 MRPL20 MRPL33 MRPL36 MRPL41 MRPL51 MRPL57 MRPS21 MRPS34 MSN MSRB2 MTHFR MUC1 MUC2 MX1 MYADM MYEOV MYH9 MYL12A MYL12B MYL6 MYOF MZT2B NAV1 NDUFA12 NDUFA2 NDUFA3 NDUFA8 NDUFAB1 NDUFAF8 NDUFB1 NDUFB10 NDUFB2 NDUFB3 NDUFB4 NDUFB6 NDUFB7 NDUFB9 NDUFC1 NDUFC2 NDUFS5 NDUFS6 NDUFV2 NEDD8 NET1 NHERF1 NHP2 NICOL1 NMB NME1 NME2 NME4 NOP10 NOP56 NPC2 NPY1R OCIAD2 ORMDL2 OSMR PAFAH1B3 PARK7 PARP4 PBX1 PCBD1 PCSK1N PDCD5 PDCD6 PDLIM5 PDS5B PEX11A PFKP PFN1 PFN2 PGAM1 PGK1 PHB1 PHKG1 PHLDA1 PIGM PKIB PKIG PKM PLAAT4 PLAT PLAU PLAUR PLOD2 PLSCR1 POLR2H POLR2L POMP PPA1 PPIA PPP3CA PRDX1 PRELID1 PRKACB PROM2 PRR15L PRSS23 PSMA1 PSMA4 PSMA7 PSMB1 PSMB2 PSMB3 PSMB7 PSMB8 PSMD2 QKI RAB11FIP1 RAB25 RAB29 RAB32 RAN RARA RASSF3 RBM14 RBM8A RBX1 RHOA RHOBTB3 RHOC RIN2 RNASEH2C RNF145 RPL23A RPL26L1 RPL31 RPS17 RPS26 RPS7 RUNX1 S100A10 S100A11 S100A13 S100A16 S100A2 S100A4 S100A9 SAMD12 SAP18 SBNO1 SCAMP3 SCD SCNN1A SDC1 SDCBP SDHC SEC14L1 SECTM1 SELENOW SEM1 SEMA6A SEPTIN11 SERPINB1 SET SFPQ SH3BGRL SH3BGRL3 SH3KBP1 SINHCAF SIPA1L3 SKA2 SKP1 SLC12A2 SLC16A3 SLC16A6 SLC39A4 SLC40A1 SLC7A2 SLFN5 SLIRP SMARCA1 SMIM22 SNAPIN SNCG SNF8 SNRPB SNRPC SNRPD1 SNRPD2 SNRPD3 SNRPE SNRPF SNRPG SOCS3 SOX9 SPATS2L SPECC1 SPINK1 SRI SRP14 SRSF2 SRSF3 SRSF6 SRSF7 SSBP1 SSH2 STC1 STIP1 STMP1 STOM SUB1 SUMO2 SYNC SYNGR2 TACSTD2 TCEAL4 TCIM TES TFAP2A TFF1 TFF3 TGFB2 TGM2 TGOLN2 THBS1 THOC7 TIMM8B TIMP1 TIMP2 TM2D2 TM4SF1 TMA7 TMBIM4 TMC5 TMEM147 TMEM14A TMEM14B TMEM192 TMEM98 TMSB10 TMSB4X TPI1 TPM1 TPM3 TPM4 TRAPPC1 TRPA1 TRPS1 TSKU TSPAN15 TSPAN3 TSPO TUBA1A TUBB TUBB4B TUBB6 TUSC3 TXN TXNDC17 UBA52 UBAP2L UBE2E2 UBE2L3 UBE2N UBE2Q1 UBL5 UQCC3 UQCR10 UQCR11 UQCRH UQCRQ UROS USP53 VAMP8 VAT1 VCL VIM VOPP1 VPS13C VWA1 WDR1 WFDC2 WSB2 XBP1 XPO1 YWHAB YWHAE ZC3H4 ZDHHC2 ZFHX3 ZFP36L2 ZNF217 ZNF516

Column: ccr-23-1248_supplementary_table_s7_suppts7.xlsx-Cluster_3_down-gene
Caption: Comparison of upregulated and downregulated genes in resistant cell subpopulations compared to cluster 2  Click here for additional data file
Genes (613): AAK1 AARS1 ABHD5 ACADSB ACBD3 ACO2 AEN AGR2 AHI1 AKAP17A AKAP8L AKR1A1 AKTIP ALDH2 ALG5 ALKBH7 ANG ANKRD30A ANKRD30B AP1AR ARCN1 ARF1 ARF4 ARFGAP3 ARFIP2 ARG2 ARHGAP29 ARHGAP45 ARHGEF2 ARHGEF38 ARID5A ARL1 ARL4A ARL8B ARMCX1 ARMCX3 ASNS ATF3 ATF4 ATG101 ATXN1 BAG1 BBC3 BCAS2 BCL2 BET1 BEX2 BEX5 BHLHE40 BICDL2 BLOC1S6 BLTP3B BNIP3L BOD1 BRD1 BTG1 C15orf61 C19orf25 C1orf122 CALCOCO2 CALR CALU CAMTA2 CANX CAP2 CARS1 CAT CBR3 CBY1 CCDC107 CCDC124 CCDC174 CCDC186 CCNB1IP1 CCNH CCPG1 CD44 CD55 CDC42EP1 CDK2AP2 CDV3 CDYL CEBPB CEBPG CEP57 CERS4 CFAP36 CHAC1 CHD2 CHD9 CHPF CIMAP1B CIRBP CIRSR CISD2 CKAP4 CKS1B CLIC4 CLIP1 CLK1 CNN3 COBLL1 COG3 COPB2 COPE CRB3 CREB3 CREBRF CREBZF CRELD2 CSGALNACT2 CTNNAL1 CTU1 CYCS CYLD DAPK3 DCPS DDIT3 DDIT4 DDOST DDX10 DDX17 DDX21 DDX49 DDX50 DERL2 DESI1 DHCR7 DHPS DNAAF11 DNAJB11 DNAJB9 DNAJC1 DNAJC10 DNAJC12 DNAJC3 DNASE2 DPCD DSEL DST DUSP1 DUSP10 DUSP14 DUSP16 DYRK4 EBP ECH1 ECI1 ECSIT EDF1 EEF1D EHF EIF1 EIF2A EIF2AK3 EIF2S2 EIF4B EIF4EBP1 EIF4G3 EIF5 EMC2 EMC9 EPB41 EPRS1 ERG28 ERLEC1 ERP29 ERP44 ESCO1 ESRP1 EXOSC1 EXOSC8 EXPH5 FAM110B FAM241A FAM3C FBXO32 FDPS FEM1C FICD FKBP11 FKBP14 FKBP2 FNBP4 FNDC3A FNTA FTH1 FTL FYRD1 GABARAPL1 GADD45A GADD45B GCLM GCNT2 GDF15 GEM GET3 GFPT1 GK GLCCI1 GMDS GMPPA GMPPB GNAI3 GNL2 GNL3 GNPTG GOLGA2 GOLGA4 GOLGA5 GOLGB1 GOLT1B GORASP2 GOT1 GPCPD1 GPR108 GPT2 GTF2F2 GTPBP2 H1-0 H2AC25 H2BC15 HAGH HBEGF HBP1 HCFC1R1 HDLBP HECTD1 HERPUD1 HILPDA HINT2 HM13 HMG20B HMGCR HMGCS1 HMOX1 HOMER2 HOOK2 HSD17B7 HSP90B1 HSPA13 HSPA5 HSPA9 HSPD1 HYI HYOU1 IARS1 IBTK ICA1 IDI1 IFRD1 IGBP1 INSIG1 INSIG2 INTS6 IRF1 IRX2 IRX5 ISG20 ISOC2 ITGAV JAK1 JMJD1C JOSD1 JUN JUND KAT8 KCMF1 KCNE4 KCNMA1 KDELR1 KDELR2 KIAA0040 KLF6 KLHL21 KRT16 LARP1B LARP6 LDLR LENG1 LITAF LMAN1 LMAN2 LMO4 LONP1 LRIF1 LRRC59 LRRFIP1 LRRFIP2 LYSMD3 LZTFL1 MAF1 MANF MAP1LC3B MAP4 MAPK6 MARCHF3 MCFD2 MED19 MED8 MGST1 MIA2 MIA3 MICA MIPOL1 MKNK2 MLEC MOK MPC1 MPG MPHOSPH10 MPHOSPH8 MPZL2 MRPL54 MRPS10 MRPS6 MT-ATP6 MT-ATP8 MT-CO1 MT-CO2 MT-CYB MT-ND1 MT-ND2 MT-ND4 MT-ND4L MT-ND5 MT1E MT1F MT1G MT1M MT1X MT2A MTDH MTHFD2 MTURN MVB12A MVD MYDGF N4BP2L2 N4BP3 NANS NAPA NARS1 NEBL NEU1 NFKBIA NFKBIL1 NIBAN1 NKTR NOL7 NOP53 NQO2 NR2F2 NRARP NRBF2 NSMCE2 NTN4 NUBP2 NUCB2 NUDT16L1 NUPR1 NXT1 OBP2B OFD1 OGFRL1 OSBP OSBPL1A OSBPL9 OSER1 OSTC P4HB PARP2 PCK2 PCMTD1 PDCD4 PDIA3 PDIA5 PDIA6 PEF1 PELO PGM3 PGP PGRMC2 PHF1 PHGDH PIERCE1 PIH1D1 PIM3 PIP4P1 PJA2 PLCG2 PLPP5 PMM1 PMM2 PNPLA8 PNRC1 PPIB PPIL2 PPP1R15A PPP1R2 PPP2R2A PQBP1 PRELID3B PRLR PRRC1 PSAP PSAT1 PTP4A1 PTRH1 PTS PYCR1 QTRT1 RAB40B RAB5A RAB9A RABAC1 RALA RASEF RASSF1 RB1CC1 RBCK1 RBL2 RBM39 REL REXO2 RHOQ RHOV RIOK2 RIPK2 RNF114 RNF187 RNF19A RORC RPN1 RPN2 RRBP1 RSL1D1 RSL24D1 RSRP1 RTCB SACK1F SC5D SCFD1 SDF2L1 SDHD SEC11C SEC13 SEC23B SEC24D SEC31A SEC61A1 SEC61G SEC63 SEL1L SELENOK SELENOP SELENOS SEPHS2 SERP1 SESN2 SETD7 SF3B5 SGF29 SH3BGR SHB SHMT2 SIRAL2 SIRT2 SLC1A4 SLC25A36 SLC25A6 SLC30A1 SLC35B1 SLC38A1 SLC38A2 SLC39A7 SLC3A2 SLC44A1 SLC50A1 SLC52A2 SLC7A11 SLC7A8 SLC9D1 SLK SMC5 SMG1 SNAP29 SNAPC2 SNW1 SPAG9 SPCS2 SPIRE1 SPSB3 SPTY2D1 SQLE SQSTM1 SREBF2 SREK1 SRP19 SRP54 SRP72 SRPRA SRPRB SRRM2 SSR1 SSR2 SSR3 STK40 STX3 STX4 STX5 SYF2 TAF1D TAX1BP1 TCEA1 TCP11L2 TFAP2B TFDP2 TFG THAP7 THOC6 THRAP3 THUMPD3 TIMM10B TIMM44 TINAGL1 TINCR TKT TLCD5 TMED1 TMED10 TMED5 TMED7 TMED9 TMEM125 TMEM214 TMEM258 TMEM263 TMEM39A TMEM41B TMEM45B TMF1 TMPRSS3 TNFAIP8 TNFRSF12A TNFRSF18 TOP1 TOX3 TOX4 TP53RK TPD52 TPD52L1 TPGS1 TPPP3 TRABD TRAM1 TRAPPC4 TRIB1 TRIB3 TRIM27 TRIM29 TRIP11 TSC22D1 TSPYL2 TSSC4 TUBA4A TULP3 TXNRD1 UACA UBA5 UBALD1 UBC UBE2B UBXN1 UBXN4 UCHL3 UFD1 UFM1 UNC5B UQCC4 USE1 USO1 USP12 USP16 VAV3 VEGFA VSIG10L2 WDFY2 WDR13 WDR33 WDR45 WIPI1 XPOT YARS1 YIPF2 YIPF5 YJU2B ZBTB21 ZC3H7A ZCCHC7 ZFAND1 ZFAND2A ZNF165 ZNF22 ZNF24 ZNF331 ZNF419 ZNF503 ZNF506 ZNF524 ZNF791 ZNF91 ZPR1

Column: ccr-23-1248_supplementary_table_s7_suppts7.xlsx-cluster_3_resistance_signature-Cluster_3_tamoxifen_resistance_signature_scTAM-resistance-C3
Caption: Comparison of upregulated and downregulated genes in resistant cell subpopulations compared to cluster 2  Click here for additional data file
Genes (299): ACTB ACTG1 ACTN1 ADAM9 ADIRF AFMID AKR1C1 ALDH1A3 ALYREF AMFR ANXA11 ANXA3 AP2S1 APRT ARHGDIB ARPC2 ARPC3 ATOX1 ATP1B1 ATP2B4 ATP5F1D ATP5F1E ATP5MC1 ATP5MC3 ATP5MF ATP5MG ATP5MJ ATP5MK ATP5PD ATP5PF ATP6V0E1 BASP1 BTG3 C19orf33 C1QBP C1orf56 CALM1 CALML5 CAP1 CAPZB CARD19 CARHSP1 CCL2 CCN1 CCND1 CCT2 CD24 CD47 CD59 CD9 CDC42 CDC42SE1 CEACAM5 CEACAM6 CENPX CFL1 CHCHD1 CLDN4 CLTB CLU COX4I1 COX5A COX6B1 COX6C COX7A1 COX7A2 COX7B COXFA4 COXFA4L3 CPB1 CRIP1 CST5 CSTB CTNNB1 CTSL CXCL14 CYB5A CYP1B1 DBI DTNA DYNLL1 DYNLT1 EFNA5 EGLN3 EGR1 EIF5A ELOB ENO1 EPPK1 EZR FLNA FNIP2 FXYD3 FXYD5 GAPDH GATA3 GLUL GNG5 GSTP1 GTF2A2 H3-3A HEBP2 HIF1A HIGD1A HMGB1 HNRNPM HSBP1 HSP90AA1 HSPA8 HSPB1 HSPB8 HSPE1 ID1 IFI6 IFITM2 IFITM3 IGFBP4 IL20 IL24 IRF2BPL ITGA2 JPT1 KRT15 KRT18 KRT19 KRT23 KRT7 KRT8 KRT81 KTN1 LDHA LDHB LGALS3BP LRRC75A LY6E LYSMD2 MACC1 MAP1B MAP9 MARCKS MARCKSL1 MDK MESP1 MGST2 MGST3 MICOS10 MIF MRPL20 MRPL36 MRPL41 MUC1 MX1 MYH9 MYL12A MYL12B MYL6 MYOF NDUFA12 NDUFA2 NDUFAB1 NDUFAF8 NDUFB1 NDUFB10 NDUFB2 NDUFB3 NDUFB4 NDUFB6 NDUFC2 NDUFS5 NDUFS6 NDUFV2 NEDD8 NHERF1 NHP2 NICOL1 NME1 NME4 NOP10 NPY1R OCIAD2 PARK7 PBX1 PCSK1N PDLIM5 PEX11A PFN1 PFN2 PGK1 PHLDA1 PKIB PKM PLAAT4 PLAT PLAU PLAUR PLOD2 PLSCR1 POLR2L POMP PPA1 PPIA PPP3CA PRDX1 PSMA7 PSMB1 PSMB2 PSMB3 RAB11FIP1 RAN RASSF3 RBX1 RHOBTB3 RHOC RPL26L1 RPS26 RUNX1 S100A10 S100A11 S100A13 S100A16 S100A2 S100A9 SAP18 SECTM1 SELENOW SEM1 SERPINB1 SET SFPQ SH3BGRL SH3BGRL3 SKP1 SLC16A3 SLC16A6 SLC39A4 SLC40A1 SLFN5 SMIM22 SNCG SNRPD1 SNRPD3 SNRPE SNRPF SOCS3 SPATS2L SPINK1 SRI SRP14 SRSF2 SRSF3 SRSF6 SRSF7 SSBP1 STC1 STOM SUB1 SUMO2 SYNGR2 TACSTD2 TCIM TFF1 TFF3 TGFB2 TGM2 THBS1 TIMM8B TIMP1 TM4SF1 TMA7 TMC5 TMEM14A TMSB10 TMSB4X TPI1 TPM1 TPM3 TPM4 TRAPPC1 TSPAN15 TSPAN3 TSPO TUBA1A TUBB4B TXN TXNDC17 UBL5 UQCR10 UQCR11 UQCRQ USP53 VAMP8 VIM VOPP1 WDR1 WFDC2 XBP1 YWHAB YWHAE ZC3H4

Column: ccr-23-1248_supplementary_table_s7_suppts7.xlsx-Cluster_12_up-gene
Caption: Comparison of upregulated and downregulated genes in resistant cell subpopulations compared to cluster 2  Click here for additional data file
Genes (528): ACTB ACTG1 ACTN1 ADIRF ANAPC11 ANTKMT ANXA1 ANXA11 ANXA2 ANXA3 AP1S1 AP2M1 AP2S1 APRT AQP3 ARL2 ARL3 ARL6IP4 ARLN ARPC1A ARPC2 ARPC3 ATOX1 ATP1B1 ATP5F1C ATP5F1D ATP5F1E ATP5IF1 ATP5MC1 ATP5MC3 ATP5MF ATP5MG ATP5MJ ATP5MK ATP5PD ATP5PF ATP5PO ATP6V0E1 ATP6V1F AURKAIP1 B2M BAMBI BASP1 BATF BCAP31 BCL7C BID BLOC1S1 BOLA3 BRK1 BST2 BTF3 BZW1 C19orf53 C1QBP C1orf21 CA2 CACYBP CALM1 CALM2 CALM3 CAP1 CAPZB CARD19 CARHSP1 CAVIN1 CBX3 CCDC85B CCK CCN1 CCND1 CCT2 CCT3 CCT6A CD24 CD47 CD59 CD63 CD81 CD9 CDC42 CENPX CFL1 CHCHD1 CHCHD10 CIB1 CISD3 CITED4 CKB CKLF CLDN3 CLTB COA3 COA4 COPS9 COX4I1 COX5A COX5B COX6A1 COX6B1 COX6C COX7A2 COX7B COX7C COX8A COXFA4 CSTB CTNNB1 CTTN CTXN1 CYB5A CYP1A1 CYP1B1 DBI DCTPP1 DDT DIO2 DIO3 DMKN DNAJC15 DPY30 DRAP1 DYNLL1 DYNLT1 EBPL ECHS1 EFHD1 EGLN3 EID1 EIF5A ELOB EMC6 EMP2 ENO1 EPPK1 ERH ETFB EVA1B FAAP20 FIBP FKBP3 FKBP4 FLNA FXYD3 FXYD5 GADD45GIP1 GAL GALNT6 GAPDH GATA3 GEMIN6 GFUS GLRX GLUL GNG5 GOLM1 GPRC5A GSTM3 GSTO1 GSTP1 GTF2A2 GTF2H5 GTF3C6 GUK1 H1-2 H2AJ H3-3A HDAC1 HEBP2 HIF1A HIGD1A HMGB1 HMGB3 HMGN3 HNRNPA2B1 HNRNPM HRAS HSBP1 HSBP1L1 HSD17B10 HSP90AA1 HSPA8 HSPB1 HSPE1 IAH1 ID1 ID3 IFI6 IFITM2 IFITM3 IGFBP3 IL24 ITGA2 ITGB1BP1 JPT1 KHDRBS1 KRT18 KRT19 KRT7 KRT8 KRTCAP3 KTN1 LAGE3 LAMTOR2 LAMTOR4 LAMTOR5 LCN2 LDHA LDHB LEPROTL1 LGALS1 LGALS3 LRP10 LSM2 LSM3 LSM4 LSM5 LSM7 LY6E MACROH2A1 MARCKSL1 MCRIP2 MDH2 MDK METTL26 MGST2 MGST3 MICOS10 MICOS13 MIF MLF2 MRPL12 MRPL13 MRPL14 MRPL16 MRPL20 MRPL22 MRPL27 MRPL28 MRPL33 MRPL34 MRPL36 MRPL40 MRPL41 MRPL51 MRPL57 MRPS18C MRPS21 MRPS23 MRPS34 MRPS7 MSRB1 MSRB2 MTLN MUC1 MYH9 MYL12A MYL12B MYL6 MYOF MZT2B NAA20 NAA38 NDUFA12 NDUFA2 NDUFA3 NDUFA8 NDUFAB1 NDUFAF3 NDUFAF8 NDUFB1 NDUFB10 NDUFB11 NDUFB2 NDUFB3 NDUFB4 NDUFB6 NDUFB7 NDUFB8 NDUFB9 NDUFC1 NDUFC2 NDUFS5 NDUFS6 NDUFV2 NEDD8 NHERF1 NHERF2 NHP2 NICOL1 NIT2 NME1 NME3 NME4 NOP10 NR2F6 NTAN1 NTHL1 NUTF2 OCIAD2 ORM1 ORMDL2 OSMR PAFAH1B3 PARK7 PBX1 PCBD1 PDCD5 PDCD6 PEBP1 PEX11A PFDN5 PFN1 PGAM1 PGK1 PGLS PGRMC1 PHB1 PHLDA1 PHPT1 PIGF PKIB PKM PLAUR PLOD2 PMP22 POLR2F POLR2H POLR2L POLR3K POMP PPA1 PPIA PPP1R14B PRDX1 PRDX2 PRELID1 PRKDC PSMA1 PSMA2 PSMA3 PSMA4 PSMA5 PSMA7 PSMB1 PSMB2 PSMB3 PSMB5 PSMB6 PSMB7 PSMB8 PSMC1 PSMC3 PSMD2 PSME1 PSME2 PTGR1 PTHLH PTMA PTMS PYCARD RAB11FIP1 RAB13 RAB25 RAN RANBP1 RARRES1 RBIS RBM8A RBX1 REEP5 RER1 REX1BD RHOA RHOC RNASEH2C RNF213 RPA3 RPL15 RPL19 RPL23 RPL23A RPL24 RPL26L1 RPL27 RPL31 RPL7A RPS25 RPS26 RPS27A RPS7 RPSA RRP7A RUNX1 S100A1 S100A10 S100A11 S100A13 S100A16 S100A6 SAP18 SCCPDH SDCBP SDHC SEC14L1 SELENOH SELENOW SEM1 SERPINE2 SET SF3B6 SFPQ SFT2D1 SH3BGRL3 SIVA1 SKP1 SLC16A6 SLC25A5 SLC40A1 SLIRP SLX9 SMIM22 SNCG SNF8 SNRNP25 SNRPB SNRPD1 SNRPD2 SNRPD3 SNRPE SNRPF SNRPG SPCS1 SPINK1 SQOR SRD5A3 SRI SRP14 SRPK1 SRSF2 SRSF3 SRSF7 SRSF9 SSBP1 SSNA1 STARD10 STC1 STUB1 SUB1 SUMO2 SUMO3 SYNGR2 TACSTD2 TAF10 TALDO1 TCIM TFAP2A TFF3 TGFB2 TGM2 TGOLN2 THOC7 TIMCC TIMM13 TIMM8B TIMP1 TLE5 TM4SF1 TMA7 TMBIM4 TMC5 TMEM126A TMEM147 TMEM14B TMEM160 TMEM165 TMEM179B TMEM238 TMEM40 TMEM50A TMEM54 TMSB10 TMSB4X TNC TNFRSF11B TPI1 TPM1 TPM3 TPM4 TPRKB TRAPPC1 TRAPPC2L TRIB2 TRPS1 TSFM TSPAN15 TSPAN3 TSPO TUBA1A TUBA1B TUBB TUBB4B TXN TXNDC17 UBA52 UBE2L3 UBE2N UBL5 UQCC3 UQCR10 UQCR11 UQCRB UQCRH UQCRQ UROS USP53 VAMP8 VDAC3 VIM VPS29 VWA1 WDR1 WFDC2 XBP1 XRCC5 YBX1 YWHAB ZFP36L2

Column: ccr-23-1248_supplementary_table_s7_suppts7.xlsx-Cluster_12_down-gene
Caption: Comparison of upregulated and downregulated genes in resistant cell subpopulations compared to cluster 2  Click here for additional data file
Genes (879): AAK1 AARS1 ABHD5 ABI1 ABLIM1 ACADSB ACBD3 ADAM17 ADK ADPRS AEN AFF4 AGR2 AHI1 AIMP1 AKAP17A AKAP9 AKTIP ALCAM ALG2 ALKBH7 ANG ANKRD10 ANKRD11 ANKRD12 ANKRD30B AP1AR APOD APOL6 ARCN1 ARF1 ARF4 ARFGAP3 ARFIP2 ARGLU1 ARHGEF2 ARHGEF35 ARHGEF38 ARID5A ARL1 ARL4A ARL8B ARMCX3 ARMCX6 ASNS ASPHD1 ATF2 ATF3 ATF4 ATF6 ATG101 ATG3 ATP8B1 ATXN1 ATXN2L AZI2 BAG1 BBC3 BCAS2 BET1 BEX2 BEX4 BEX5 BFAR BHLHE40 BLOC1S6 BNIP2 BNIP3 BNIP3L BOD1 BOD1L1 BPNT2 BRD1 BRD2 BRD4 BRWD1 BSDC1 BTBD7 BTG1 BUB3 C12orf57 C15orf61 C5orf24 CALCOCO2 CALR CALU CAMLG CAMTA2 CANX CAPN7 CAPN8 CARS1 CAST CAT CBX4 CCDC174 CCDC186 CCDC47 CCDC50 CCDC59 CCNB1IP1 CCNL1 CCPG1 CD44 CD55 CD99 CDC37L1 CDC42EP1 CDK13 CDK2AP2 CDV3 CDYL CEBPB CEBPG CEBPZ CEP57 CERS4 CGGBP1 CHAC1 CHD2 CHD9 CHIC2 CHMP2B CHMP4B CHORDC1 CHP1 CHPF CHTOP CIRBP CIRSR CISD2 CKAP4 CKS1B CLEC11A CLIC4 CLINT1 CLIP1 CLK1 CLK3 CNBP COBL COG3 COPA COPB1 COPB2 COPE COPG1 COQ10B COX19 COX7A2L CPEB2 CPEB4 CRB3 CREB3 CREBRF CREBZF CRELD2 CRY1 CSGALNACT2 CSNK1A1 CSNK2A1 CSRNP1 CTDSPL2 CTNNAL1 CTU1 CWC25 CYCS CYLD CYP51A1 DAAM1 DAP DAPK3 DDIT3 DDIT4 DDOST DDX10 DDX17 DDX18 DDX21 DDX3X DDX50 DEDD2 DEK DENND4A DERL2 DESI2 DHX36 DNAJB11 DNAJB2 DNAJB9 DNAJC1 DNAJC10 DNAJC12 DNAJC3 DST DUSP1 DUSP10 DUSP14 DUSP16 DUSP8 ECH1 ECSIT EDEM1 EDF1 EEF1D EEF2 EEF2K EFL1 EFNA1 EHD4 EHF EIF1 EIF1B EIF2A EIF2AK3 EIF2S2 EIF2S3 EIF3J EIF4B EIF4EBP1 EIF4G3 EIF5 ELF1 EMC2 EMD EPB41 EPC1 EPRS1 EPS8L1 ERG28 ERLEC1 ERN1 ERO1A ERP29 ERP44 ERRFI1 ESRP1 EXOSC1 EXOSC8 EXPH5 FAM110B FAM133B FAM174B FAM177A1 FAM241A FAM3B FAR1 FBXO32 FBXO42 FDPS FEM1B FEM1C FICD FKBP11 FKBP14 FKBP2 FNBP4 FNDC3A FNIP1 FNTA FOSL2 FRMD4B FSIP1 FTH1 FTL FYRD1 GABARAPL1 GADD45A GADD45B GADD45G GATAD2A GCC2 GCLC GCLM GDF15 GEM GFPT1 GGA2 GGNBP2 GHITM GLCCI1 GMPPB GNAI3 GNL3 GOLGA2 GOLGA4 GOLGA5 GOLGB1 GOLPH3L GOLT1B GORASP2 GOT1 GPANK1 GPAT3 GPBP1L1 GPCPD1 GPD1L GPR108 GPT GPT2 GTF2F2 GTPBP2 H1-0 H2AC25 H2BC15 HAX1 HBEGF HBP1 HDLBP HECTD1 HERC4 HERPUD1 HILPDA HINT2 HK2 HM13 HMGA1 HMGCR HMGCS1 HMOX1 HNRNPA0 HNRNPC HOMER2 HOOK1 HOOK2 HSP90B1 HSPA13 HSPA5 HSPA9 HSPD1 HYI HYOU1 IARS1 IBTK ICA1 IDI1 IFIH1 IFRD1 IFT20 IGBP1 IKZF5 ILF2 INSIG1 INSIG2 INTS6 IRF1 IRS2 ISCA1 ISG20 ITGAV ITPKC JAK1 JDP2 JMJD1C JOSD1 JUN JUND KAT6B KCMF1 KDELR1 KDELR2 KIAA0040 KIAA1217 KIF16B KIF5B KLF4 KLF6 KLHL21 KLHL24 KMT2A KPNA4 KRT16 LARP1B LARP6 LDAF1 LDLR LENG1 LENG8 LGALSL LITAF LMAN1 LMAN2 LMO4 LNX2 LPIN1 LRIF1 LRRC59 LRRFIP1 LRRFIP2 LTN1 LURAP1L LYSMD3 LZTFL1 MACF1 MAF1 MAFF MAFG MAFK MAGT1 MANBAL MANF MAP1LC3B MAP2K1 MAP4 MAPK6 MARCHF3 MAX MBNL2 MCFD2 MCUB MCUR1 MED10 MED19 MED8 MIA2 MIA3 MICALL2 MIER1 MIOS MIPOL1 MKNK2 MLEC MOB2 MOK MORF4L2 MPHOSPH10 MPHOSPH8 MRPL49 MRPS10 MRPS6 MSMO1 MT-ATP6 MT-ATP8 MT-CO1 MT-CO2 MT-CYB MT-ND1 MT-ND2 MT-ND4 MT-ND4L MT-ND5 MT1E MT1F MT1G MT1M MT1X MT2A MTDH MTFR1 MTHFD2 MVD MXD1 MYC MYDGF MYO5C N4BP1 N4BP2L2 N4BP3 NAA50 NAMPT NANS NAPA NARS1 NDUFAF2 NEBL NEDD4 NEDD4L NEU1 NFE2L1 NFE2L2 NFKBIA NFKBIB NFKBIL1 NIBAN1 NKAPD1 NKTR NMI NOL7 NOP53 NOP58 NR1D2 NRARP NRBF2 NSRP1 NTN4 NUB1 NUCB2 NUMB NUPR1 NXT1 OBP2B OFD1 OGA OGT OS9 OSBP OSBPL1A OSBPL2 OSER1 OSTC P4HB PABPC1 PAK1 PARD6B PARP2 PBRM1 PCDH1 PCK2 PCMTD1 PDCD4 PDCD7 PDIA3 PDIA4 PDIA5 PDIA6 PDLIM4 PDRG1 PEA15 PELO PFDN1 PFDN2 PGM3 PGRMC2 PHACTR4 PHF1 PHF20L1 PHGDH PHLDA2 PIK3C2A PIM3 PIP4P1 PITX1 PJA2 PKN2 PLCG2 PLEKHF2 PLPP5 PMAIP1 PMEPA1 PMM2 PNPLA2 PNPLA8 PNRC1 PNRC2 POLR1F PPIB PPIF PPIG PPP1CB PPP1R15A PPP1R2 PPP2R2A PQBP1 PREB PRELID3B PRP4K PRPSAP2 PRRC1 PRSS16 PRSS22 PRSS8 PRXL2C PSAP PSAT1 PSME4 PTP4A1 PWWP2A PYCR1 RAB10 RAB18 RAB1A RAB22A RAB40B RAB5A RAB9A RABAC1 RABGGTB RAD23B RALA RALGPS2 RASEF RASSF1 RB1CC1 RBBP4 RBCK1 RBFA RBL2 RBM26 RBM39 RBMX2 RCC2 REL RHOQ RHOV RIOK3 RIPK2 RMND5A RNF10 RNF114 RNF149 RNF169 RNF187 RNF19A RNF223 RNF6 RNMT RORC RP9 RPAIN RPN1 RPN2 RPS27 RRAGC RRBP1 RSF1 RSL1D1 RSL24D1 RSRC2 RTCB RTN3 SARAF SARNP SBDS SC5D SCFD1 SDC4 SDCBP2 SDF2L1 SEC11C SEC13 SEC16A SEC22B SEC23B SEC24A SEC24D SEC31A SEC61A1 SEC61G SEC63 SEL1L SELENOF SELENOK SELENOP SELENOS SEPHS2 SERP1 SESN2 SETD5 SETD7 SEZ6L2 SF3A2 SF3B2 SF3B5 SGF29 SH3BGR SH3BP5 SH3GLB1 SH3YL1 SHMT2 SHOC2 SHTN1 SIAH2 SIRAL2 SIRT1 SIRT2 SLC1A4 SLC1A5 SLC25A36 SLC25A6 SLC2A1 SLC30A1 SLC35B1 SLC38A1 SLC38A2 SLC39A7 SLC3A2 SLC44A1 SLC50A1 SLC52A2 SLC7A1 SLC7A11 SLC7A8 SLC9A1 SLC9D1 SLK SLU7 SMARCA2 SMCO4 SMG1 SNIP1 SNRPN SNW1 SNX9 SON SP100 SPAG9 SPATA13 SPCS2 SPCS3 SPIRE1 SPNS2 SPOPL SPSB3 SPTLC2 SPTY2D1 SQLE SQSTM1 SREBF2 SREK1 SREK1IP1 SRGAP1 SRP19 SRP54 SRP68 SRP72 SRPRA SRPRB SRRM2 SRSF11 SSR1 SSR2 SSR3 STC2 STK40 STT3A STT3B STX3 STX5 SUCO SUN1 SURF4 SVIL SYF2 SYVN1 TAF1D TARS1 TASOR2 TAX1BP1 TBC1D4 TCEA1 TCEAL9 TCF12 TCP11L2 TDG TERF2IP TFDP2 TFG TGIF1 THAP5 THG1L THRAP3 THUMPD1 THUMPD3 TIMM10B TIMM17A TIMM44 TKT TLCD5 TM9SF3 TMED10 TMED2 TMED5 TMED7 TMED9 TMEM106B TMEM125 TMEM184A TMEM214 TMEM258 TMEM263 TMEM39A TMEM41B TMEM45B TMEM87A TMF1 TMOD3 TNFRSF12A TNFSF10 TNIP1 TOM1L1 TOP1 TOX3 TOX4 TPD52 TPD52L1 TPPP3 TRA2A TRA2B TRABD TRAM1 TRIB1 TRIB3 TRIM27 TRIM29 TRIP11 TSC22D1 TSLIG2 TSPYL2 TSSC4 TULP3 TXNRD1 UACA UBA5 UBALD1 UBAP1 UBC UBE2B UBE2D3 UBE2H UBE2Z UBL3 UBXN1 UBXN4 UCHL3 UFM1 UNC5B UPF2 UPF3B UQCC4 USO1 USP1 USP12 USP16 USP3 USP36 USP47 UVRAG VAV3 VEGFA VPS36 VPS4B VSIG10L2 WARS1 WASF2 WBP2 WBP4 WDFY2 WDR33 WDR43 WDR45 WEE1 WHAMM WIPI1 WSB1 XPC XPOT YARS1 YIPF4 YIPF5 YKT6 YME1L1 YPEL5 YTHDC1 ZBTB21 ZBTB43 ZC3H13 ZC3H15 ZC3H7A ZCCHC7 ZFAND1 ZFAND2A ZFAND3 ZFAND5 ZFP36 ZFPL1 ZFR ZMYM5 ZNF165 ZNF22 ZNF24 ZNF292 ZNF331 ZNF419 ZNF622 ZNF791 ZNF841 ZNF91 ZRANB2 ZRSR2

Column: ccr-23-1248_supplementary_table_s7_suppts7.xlsx-cluster_12_resistance_signature-Cluster_12_tamoxifen_resistance_signature_scTAM-resistance-C12
Caption: Comparison of upregulated and downregulated genes in resistant cell subpopulations compared to cluster 2  Click here for additional data file
Genes (300): ACTB ACTG1 ADIRF ANAPC11 ANXA1 ANXA11 ANXA3 AP2S1 APRT AQP3 ARLN ARPC2 ARPC3 ATOX1 ATP1B1 ATP5F1C ATP5F1D ATP5F1E ATP5IF1 ATP5MC1 ATP5MC3 ATP5MF ATP5MG ATP5MJ ATP5MK ATP5PD ATP5PF ATP6V0E1 AURKAIP1 B2M BATF BRK1 BST2 C19orf53 C1QBP C1orf21 CALM1 CAPZB CARD19 CARHSP1 CCK CCND1 CCT2 CCT3 CCT6A CD24 CD47 CD59 CD63 CD81 CD9 CENPX CFL1 CHCHD1 CHCHD10 CIB1 CISD3 CITED4 CKB CLDN3 CLTB COA3 COA4 COPS9 COX4I1 COX5A COX5B COX6A1 COX6B1 COX6C COX7A2 COX7B COX7C COXFA4 CSTB CTXN1 CYB5A CYP1B1 DBI DCTPP1 DIO2 DRAP1 DYNLL1 DYNLT1 EBPL EID1 ELOB EMP2 ENO1 EVA1B FKBP4 FLNA FXYD3 FXYD5 GADD45GIP1 GAPDH GATA3 GFUS GLUL GNG5 GSTM3 GSTO1 GSTP1 GTF2A2 GTF3C6 H2AJ H3-3A HEBP2 HIGD1A HRAS HSBP1 HSP90AA1 HSPA8 HSPB1 HSPE1 ID1 ID3 IFITM2 IFITM3 IL24 ITGA2 JPT1 KRT18 KRT19 KRT7 KRT8 KTN1 LAMTOR5 LDHA LGALS1 LGALS3 LSM2 LSM5 LY6E MACROH2A1 MARCKSL1 METTL26 MGST3 MICOS10 MICOS13 MIF MRPL12 MRPL14 MRPL20 MRPL36 MRPL41 MRPL51 MRPL57 MRPS21 MRPS34 MUC1 MYL12A MYL12B MYL6 MZT2B NDUFA12 NDUFA2 NDUFA3 NDUFAB1 NDUFAF8 NDUFB1 NDUFB10 NDUFB2 NDUFB3 NDUFB4 NDUFB6 NDUFB7 NDUFB8 NDUFB9 NDUFC1 NDUFC2 NDUFS5 NDUFS6 NDUFV2 NEDD8 NHP2 NME1 NME4 NOP10 OCIAD2 ORMDL2 PAFAH1B3 PARK7 PDCD5 PDCD6 PFDN5 PFN1 PGK1 PGLS PHB1 PKM POLR2L POMP PPA1 PPIA PPP1R14B PRDX1 PRDX2 PSMA2 PSMA4 PSMA7 PSMB1 PSMB2 PSMB3 PSMB5 PSMB6 PSMB7 PSMB8 PSME2 PTMS PYCARD RAB13 RAN RANBP1 RARRES1 RBX1 REEP5 RHOC RNF213 RPL23A RPL26L1 RPL27 RPS26 RPS7 S100A1 S100A10 S100A11 S100A13 S100A16 S100A6 SAP18 SELENOW SEM1 SH3BGRL3 SKP1 SLC40A1 SLIRP SMIM22 SNF8 SNRNP25 SNRPD1 SNRPD2 SNRPD3 SNRPE SNRPF SNRPG SPCS1 SQOR SRD5A3 SRI SRP14 SRSF2 SRSF3 SRSF7 SRSF9 SSBP1 STC1 SUB1 SUMO2 SYNGR2 TACSTD2 TALDO1 TCIM TFF3 TIMM8B TIMP1 TM4SF1 TMA7 TMBIM4 TMC5 TMEM147 TMEM14B TMEM50A TMSB10 TMSB4X TPI1 TPM1 TPM3 TPM4 TRPS1 TSPAN15 TSPO TUBA1A TUBB TUBB4B TXN TXNDC17 UBE2L3 UBL5 UQCR10 UQCR11 UQCRH UQCRQ VAMP8 VDAC3 VWA1 WFDC2 XBP1 YWHAB ZFP36L2

Column: ccr-23-1248_supplementary_table_s7_suppts7.xlsx-Cluster_19_up-gene
Caption: Comparison of upregulated and downregulated genes in resistant cell subpopulations compared to cluster 2  Click here for additional data file
Genes (417): ACTB ACTG1 ACTN1 ALDH1A3 ALYREF ANAPC11 ANLN ANP32B ANP32E AP2S1 APRT AQP3 ARF6 ARHGDIB ARL6IP1 ARPC2 ARPC3 ASPM ATAD2 ATOX1 ATP1B1 ATP5F1A ATP5F1C ATP5F1E ATP5IF1 ATP5MC3 ATP5MJ AURKA AZGP1 B2M BANF1 BARD1 BASP1 BCL3 BIRC5 BRCA1 BTF3 BTG3 C12orf75 C19orf53 C1QBP CACYBP CALM1 CAP1 CARHSP1 CBX3 CCDC43 CCL2 CCN1 CCNA2 CCNB1 CCNB2 CCND1 CCT2 CCT6A CD24 CD59 CD74 CD9 CDC20 CDC25B CDC42EP4 CDCA4 CDCA8 CDK1 CDKN3 CEACAM6 CEMIP CENPA CENPE CENPF CENPH CENPK CENPM CENPU CENPW CENPX CEP55 CFL1 CHD4 CHD7 CHEK1 CKAP2 CKAP5 CKLF CKS1B CKS2 CLSPN CLU COX4I1 COX5A COX6A1 COX6B1 COX7A2 COXFA4 COXFA4L3 CRIP1 CSE1L CSTB CTSL CYP1B1 DBI DHX9 DIAPH3 DMKN DNAJC15 DNMT1 DSP DTYMK DUT DYNC2I2 DYNLL1 E2F1 ECT2 EFHD1 EGLN3 EGR1 ELOB EMP2 ENAH ENO1 EPPK1 ERH FABP5 FANCI FKBP4 FLNA FUT8 FXYD3 FXYD5 GAL GALK1 GALNT6 GAPDH GATA3 GEMIN6 GGCT GGCX GIT1 GLRX GLUL GMNN GPATCH4 GSTO1 GSTP1 GTF2A2 GTSE1 H2AZ1 H2AZ2 H3-3A H4C3 HDAC2 HELLS HIF1A HIGD1A HINT1 HMGB1 HMGB2 HMGB3 HMGN2 HMMR HNRNPA2B1 HNRNPM HPF1 HSBP1 HSBP1L1 HSP90AA1 HSPA8 HSPE1 ID1 IFITM1 IFITM2 IFITM3 IGFBP4 IL24 IQGAP3 ITGA2 ITGAE JPT1 KIF11 KIF20B KIF23 KIF2C KIF4A KIFC1 KLF10 KNL1 KPNA2 KRT18 KRT19 KRT7 KRT8 KRT81 LAPTM4B LDHA LDHB LEPROTL1 LRR1 LSM2 LSM3 LSM5 LY6E MACC1 MACROH2A1 MAD2L1 MALSU1 MAP1B MAPRE2 MCM3 MCM4 MDK MGST2 MICOS10 MIF MIS18A MKI67 MRPL12 MRPL16 MRPL20 MRPL27 MRPL51 MRPS18C MUC1 MXRA7 MYBL2 MYL6 MYOF MZT2A MZT2B NASP NCAPH NDUFA3 NDUFAF8 NDUFB1 NDUFB10 NDUFB11 NDUFB3 NDUFB9 NDUFC2 NDUFS5 NDUFS6 NDUFV2 NECTIN2 NEDD8 NEK2 NENF NET1 NMB NME1 NTHL1 NUCKS1 NUDT1 NUF2 NUSAP1 ODC1 ORC6 P3H4 PA2G4 PBK PBX1 PCLAF PCNA PDCD5 PDLIM5 PEBP1 PFN1 PGAM1 PHF19 PHLDA1 PKIB PKM PKMYT1 PLAT PLAU PLAUR PLK1 PLOD2 PLSCR1 POLR2H POLR2L POMP PPIA PPP1CA PRC1 PRDX1 PRPSAP1 PRSS3 PSMA2 PSMA4 PSMA7 PSMB1 PSMB3 PSMB7 PSMB8 PSMD1 PTMA PTTG1 RAB13 RACGAP1 RAD51AP1 RAN RANBP1 RBM8A RBMS1 RFC3 RHOC RNASEH2C RPA3 RPL23A RPL39L RPL7 RPS26 RPS7 RPSA RRM1 RRM2 RSRC1 S100A11 S100A13 S100A16 S100A2 S100A6 S100A9 SACK1D SAP30 SDCBP SET SFPQ SGO1 SGO2 SH3RF1 SHCBP1 SIVA1 SKA2 SKP1 SLC12A2 SLC16A6 SLC25A5 SLC40A1 SLC7A2 SLCO3A1 SMARCA4 SMC2 SMC4 SNRPB SNRPD1 SNRPD2 SNRPE SNRPF SOCS3 SPC25 SRSF2 SRSF3 SRSF7 SSBP1 SSH2 STC1 STIP1 STK39 STMN1 SUB1 SUMO2 TACSTD2 TCIM TCOF1 TEAD1 TEAD2 TFDP1 TFF1 TGFB2 THBS1 TIMCC TIMM8B TK1 TM4SF1 TMEM106C TMEM158 TMEM160 TMEM54 TMEM9 TMPO TNFAIP2 TOB1 TOP2A TPI1 TPM4 TPRN TPX2 TRIB2 TROAP TSPAN15 TUBA1B TUBB TUBB4B TUBG1 TXN TYMS UBAC1 UBE2C UBE2S UBE2T UQCRQ USP22 VIM VPS29 VRK1 VWA1 WBP11 WFDC2 XBP1 XPO1 XRCC5 YEATS4 YWHAB ZFP36L1 ZNF703 ZWINT

Column: ccr-23-1248_supplementary_table_s7_suppts7.xlsx-Cluster_19_down-gene
Caption: Comparison of upregulated and downregulated genes in resistant cell subpopulations compared to cluster 2  Click here for additional data file
Genes (177): AAK1 ACADSB AGR2 AHI1 AKTIP ALKBH7 ANKRD30A ARF1 ARF4 ARFGAP3 ARFIP2 ARHGEF38 ARID5A ARL1 ARL8B ARMCX3 ASNS ATF3 ATF4 ATXN1 BBC3 BEX2 BICDL2 BNIP3L BTG1 CALCOCO2 CALR CALU CCPG1 CDK2AP2 CEBPG CEP57 CHPF COPE CRELD2 DAPK3 DDIT3 DDIT4 DDX10 DDX21 DHPS DNAJB9 DNAJC12 DNAJC3 DST EIF1 EPRS1 ERLEC1 ERP29 ERP44 EXPH5 FAM110B FAM177A1 FKBP11 FKBP14 GABARAPL1 GCLM GEM GFPT1 GMPPB GNL3 GOLGA2 GOLGB1 GOT1 GPT2 GTF2F2 H2AC25 H2BC15 HERPUD1 HM13 HMGCR HMGCS1 HMOX1 HOMER2 HOOK2 HSP90B1 HSPA13 HSPA5 IARS1 IDI1 JMJD1C JUND KDELR2 LMAN1 LRRC59 LZTFL1 MANF MAP1LC3B MIA2 MOK MT-ATP8 MT-ND4L MT-ND5 MT1E MT1F MT1G MTHFD2 N4BP2L2 NANS NARS1 NIBAN1 NOP53 NRBF2 NUCB2 NUPR1 OSBP OSER1 OSTC P4HB PDIA3 PDIA5 PDIA6 PGM3 PGRMC2 PHGDH PIERCE1 PJA2 PLCG2 PMAIP1 PMM2 PNPLA8 PNRC1 PPIB PSAP RAB18 RAB9A RB1CC1 RHOQ RIPK2 RPL3 RRBP1 RSL24D1 RSRP1 SC5D SCFD1 SDF2L1 SEC31A SEC61G SELENOK SELENOS SEPHS2 SERP1 SESN2 SF3B5 SIRAL2 SLC38A2 SLC39A7 SLC3A2 SLC7A11 SLC9D1 SPCS2 SQLE SQSTM1 SRPRA SSR1 SSR2 SSR3 STX5 TAF1D TAX1BP1 TCEA1 TCP11L2 TFDP2 TMED5 TMED9 TMEM258 TMF1 TPPP3 TRAM1 TRIB3 TUBA4A TXNRD1 UBC UNC5B VAV3 VEGFA ZNF91
